Source: Rummagene, which extracts columns of genes from supplementary tables. Genes are given as human symbols even where the study used another organism, and not in the table's order.

Genes (12): AQP1 BMP10 BMPR2 GAPDH GDF2 ID1 PPIA SMAD2 SMAD3 SMAD4 TGFB1 TGFBR1
Column: CPH4-15-e70066.nxml-TABLE_1-Gene

Paper: PMC12570780
